Source: Rummagene, which extracts columns of genes from supplementary tables. Genes are given as human symbols even where the study used another organism, and not in the table's order.

Genes (379): NLRP12, KCNN4, LY75-CD302, CD226, ENTPD1, AREG, PPT1, TNFAIP8, BAK1, TLR4, SCPEP1, TNRC6B, ZNF618, PARP14, PCK2, TENT5C, KLHL13, NECTIN1, RAB32, PHGDH, RASGRP1, SP140, DNAJC14, TMTC2, ANXA6, SFT2D2, AP1G2, S100A9, MASTL, PBX1, PPBP, ARHGAP9, TCOF1, IFIT1, TUBB4B, RBMS3, H3-3A, ARID5B, MPHOSPH9, SLC30A1, CCPG1, SAMD9L, FCGR2B, PPP2R5D, ATG3, JUN, NR4A3, CYTIP, CEMIP2, PSTPIP1, FLNA, ZWINT, RHOH, TPX2, NUB1, TPST2, KLHDC8B, DOK3, AR, TSPO, CISH, STX17, U2AF1L4, TSC22D3, MTSS1, TXNIP, RNF5, THEMIS2, LIMS1, THOC3, LIPA, SERPING1, VCAN, ZNF444, TOP2A, KCTD15, CYB5R3, SELPLG, IRF8, S100A8, SLC9A7, AGTRAP, GIMAP4, TNIK, TESC, APLP2, CNOT9, SLC24A4, PHF20, RPL4, CD4, DDB2, NAA40, RHBDF2, CBFA2T3, TIPE2, LYZ, ITM2C, NASP, UBE2D1, SLA2, VCP, PDK2, FGD2, TTYH2, IRF7, IDH2, HLA-A, H2AZ1, ARID3A, EPHA2, PTGER2, NRP1, CALML4, LAMP5, COLGALT1, STAB1, ADAP1, LAPTM5, THBS1, GPR65, LY86, TECR, ITGB7, BLVRA, ANPEP, BCL2A1, PCDHGC3, TPP1, RAB31, SERPINB9, AP1S2, STAT2, LAT2, TRAF4, SERTAD2, CNP, STMN1, RNASE6, F5, ZNF362, GZMB, GNLY, NLRC4, IGF1R, SOCS2, TLR8, TRAPPC1, NINJ1, CASP1, TKT, MCM2, ADAM19, F2R, ATP13A2, GCA, SAMD9, CRYZ, TAPBP, CREB3L2, RAP2B, SLC25A39, TREM1, ANXA1, DNAJC4, TREX1, HK1, ARHGDIA, CENPF, SP110, CTSH, TTI2, CCL5, STK11IP, C1orf162, RHOF, RALGPS2, QPCT, MS4A1, PELI1, MAPRE2, PPA1, MYO1F, XRN1, ARL4A, PTP4A1, NREP, CD58, ALOX5, GZMK, OAT, SKAP2, IFNGR2, RGCC, NPC1, GFOD2, TACC1, FPR1, CCNY, ZBTB43, TCF4, IFITM3, HBEGF, BIRC3, H2BC21, CCND2, CAPN2, NUCB1, SLC2A6, DNASE1L3, CAMK4, LY9, ATP2B1, PRNP, S100A12, CD163, ADAM28, IFI30, LILRB1, CD59, HNRNPH1, HHEX, SLFN5, SLC16A1, NFE2, ASGR1, TMEM109, ISG20, FCN1, C5AR1, SEMA7A, SLC16A3, SOX4, MVP, CNPY3, SH3BGRL3, VAMP1, CARMIL1, ALOX5AP, CRISPLD2, IFIH1, NR4A2, NOTCH2NLA, SLC37A1, MVB12A, MTHFD1, CBX5, G0S2, NF2, HMOX1, NUDT3, CST7, S100A4, MPI, CD83, UCK2, HCFC1, SLC44A2, NBN, LILRB4, H2BC5, RMND1, SAMSN1, SPTLC2, ARHGAP27, SH3TC1, ID2, STX11, RAB20, CFD, GAPDH, IER3, MCUB, PRPF3, GBP2, TUBB, TYMS, TRIB2, DHCR7, SCARB1, FANCA, SLC1A5, ID1, UBE2C, CD1D, IER2, ARID5A, TLE3, SLC2A3, DPYD, LARP4B, UCP2, VCPIP1, AHR, PRCP, SEC14L1, HNRNPUL1, CEBPD, GIMAP7, PCLAF, HK3, CTSS, DUSP1, FGL2, AHNAK, PHACTR1, GATA1, TUBA1A, GSAP, CCNA2, HSPA9, PPP3CA, APOBEC3B, EGR1, MYO1G, PLEK, RPL5, SGPL1, LYST, APOL1, ITGAM, MKNK2, GASK1B, TUBA4A, GARS1, FOXRED2, VAMP2, KLF4, SMCHD1, FCGR1A, HMGB2, NPIPB5, GBP1, PLAAT4, CD14, CCNG1, ZHX2, P2RX5, PLBD1, ENC1, FOS, MT1F, IKZF3, CD27, NLRP3, GBP4, HEG1, SGK1, C1orf56, TMEM107, ETV6, APOBEC3C, CES1, PTOV1, KLF2, ACTN1, SLFN12, ZNRF2, CBX4, MYCL, ATG16L2, CRYBG1, SNRPN, HS3ST1, OAZ2, TYMP, MIDEAS, MNDA, IGLL5, APOL3, ACSL1, ZBP1, TRAF3IP3, LTA4H, CEP152, HSPA6, IGFBP3, RAB5B, APEX1
Column: 41467_2020_16217_MOESM7_ESM.xlsx-ISG_pDC-Interferon_stimulated_genes_in_pDCs_between_ZIKV-infected_and_ZIKV-uninfected_patients_FDR_0_05_and_log2FC_0_58
Caption: in each of the analyzed cell types. We observed that 165, 30, 129, and **4**  Supplementary Data 4

Genes (377): PDK2, ALOX5AP, IRF7, PLEK, C5AR1, SLC16A3, SEC14L1, RBMS3, ZWINT, NFE2, IFIT1, CD58, CD226, UBE2C, PARP14, KCTD15, HMGB2, TNRC6B, TOP2A, HEG1, SOCS2, NPIPB5, SNRPN, AHNAK, LILRB4, GASK1B, TSPO, LYZ, STMN1, COLGALT1, TPX2, G0S2, CNP, CBX4, SLC16A1, CBFA2T3, GAPDH, GBP1, ALOX5, RAB32, NUDT3, CENPF, STK11IP, TPST2, MT1F, BLVRA, CD1D, CARMIL1, CEMIP2, GPR65, IFITM3, IGF1R, TUBA4A, TAPBP, ZHX2, ARHGAP27, CTSH, PRCP, HLA-A, FANCA, NR4A2, TCF4, FCGR1A, RPL4, ADAM28, XRN1, SPTLC2, KLF4, CNPY3, CFD, SAMSN1, SKAP2, ZBTB43, SELPLG, SLFN12, FOS, RNASE6, MVP, RPL5, TESC, IFI30, NBN, ZNF618, HS3ST1, TACC1, SAMD9L, STAT2, APOL1, LIMS1, TNFAIP8, AR, ARID5A, FLNA, SP140, DPYD, MVB12A, LAMP5, FCGR2B, ARID3A, QPCT, P2RX5, TUBB, NAA40, MKNK2, TPP1, S100A8, PRNP, LAT2, HSPA6, F5, ASGR1, H2AZ1, CD4, LILRB1, THBS1, VCPIP1, MPHOSPH9, ATP2B1, MIDEAS, TENT5C, TECR, IGLL5, MS4A1, CCNY, CNOT9, AHR, TRIB2, THEMIS2, ZNF362, TRAF3IP3, TLR4, MYO1G, MYO1F, TMTC2, DDB2, ADAP1, ENTPD1, SGK1, STX17, NF2, AREG, RALGPS2, APOBEC3B, IKZF3, KLHDC8B, LTA4H, RAB20, CCNA2, MASTL, IGFBP3, SMCHD1, DNAJC14, SLC2A6, EGR1, CAMK4, HSPA9, VCP, TYMS, ZBP1, IFIH1, PPBP, TRAPPC1, SFT2D2, CYTIP, NINJ1, BIRC3, CCPG1, LY86, PLBD1, NLRP12, NECTIN1, SEMA7A, ISG20, CD27, CYB5R3, LIPA, PPT1, TNIK, ZNRF2, FGL2, NASP, SLC30A1, THOC3, GIMAP4, NRP1, ZNF444, HK3, MYCL, TYMP, ETV6, RHOH, CALML4, TLE3, VAMP2, CTSS, GIMAP7, CCL5, LY75-CD302, ATG16L2, FCN1, GNLY, CD83, ITGAM, VCAN, GZMK, CCND2, SLC2A3, ARID5B, F2R, VAMP1, HMOX1, ITM2C, HHEX, PHACTR1, PHF20, PCDHGC3, IRF8, LARP4B, ACSL1, CREB3L2, GBP4, SGPL1, PSTPIP1, ARHGDIA, RHBDF2, DHCR7, PBX1, SLC1A5, ID1, PPA1, PELI1, PCK2, ID2, BAK1, SLC37A1, JUN, C1orf162, APOL3, CD14, PLAAT4, RAB31, S100A4, CCNG1, TCOF1, KCNN4, CEP152, RMND1, PCLAF, SERPINB9, PTGER2, ATG3, UCP2, SLFN5, H2BC5, LY9, STX11, IFNGR2, TREM1, TSC22D3, GBP2, TTYH2, SCO2, U2AF1L4, CD163, MTSS1, NR4A3, APOBEC3C, GCA, PRPF3, NLRP3, DNAJC4, TLR8, DNASE1L3, PPP2R5D, CES1, ARL4A, H2BC21, IDH2, KLF2, CRYZ, TIPE2, RHOF, MNDA, NPC1, TUBA1A, PPP3CA, GATA1, SLA2, GZMB, CST7, SERPING1, IER2, SCARB1, H3-3A, TMEM109, MAPRE2, S100A12, DOK3, NLRC4, SOX4, ADAM19, SAMD9, HK1, MTHFD1, RGCC, ANXA6, ATP13A2, SH3BGRL3, SERTAD2, S100A9, SLC9A7, TMEM107, CAPN2, CBX5, FPR1, CRISPLD2, EPHA2, C1orf56, HNRNPH1, TUBB4B, PTOV1, CASP1, RAB5B, LAPTM5, OAT, IER3, MPI, OAZ2, UBE2D1, HNRNPUL1, MCM2, AP1G2, NUCB1, GSAP, DUSP1, HCFC1, APLP2, FGD2, ARHGAP9, ENC1, TREX1, HBEGF, APEX1, SCPEP1, GFOD2, MCUB, CD59, BCL2A1, FOXRED2, SLC44A2, TRAF4, UCK2, SLC24A4, NREP, TKT, STAB1, TXNIP, AP1S2, TTI2, CISH, SLC25A39, AGTRAP, SH3TC1, RASGRP1, ANPEP, LYST, RAP2B, PTP4A1, SP110, CEBPD, PHGDH, RNF5, NUB1, ANXA1, KLHL13, ITGB7, ACTN1
Column: 41467_2020_16217_MOESM7_ESM.xlsx-ISG_pDC-Unnamed_1
Caption: in each of the analyzed cell types. We observed that 165, 30, 129, and **4**  Supplementary Data 4

Genes (858): GUCY1A2, GMFG, SLC44A2, MS4A1, IFI30, ENTPD1, SPINT2, SMAD6, WWC3, EMC4, HLA-DMB, BNC2, SYNPO2, BLNK, ZHX2, TRAFD1, RHPN2, SLC2A6, PRF1, TAPBP, SRI, AFF1, CUX1, RECQL, PIK3CD, NDUFB8, TMEM60, DNAJA1, BLTP2, IL27RA, UCP2, ANP32A, HIKESHI, MUC4, NUP214, DAPP1, HDAC5, FOXP2, JUNB, ADGB, IL18BP, HMGN3, TRIM8, OSBPL2, ACAN, ERAP2, VGLL3, PIAS4, HSP90AA1, NFYA, MIDEAS, IGLL5, YLPM1, TOB1, CD84, ATG2A, PTOV1, BCL2L1, ZNF211, MEF2D, NFATC1, ANXA2R, INTS7, HEXA, TRAF3IP3, SLC16A10, ALDH9A1, NDOR1, SERTAD2, CANX, CKLF, GGT5, PLAGL1, DOK3, RPS11, TMEM63A, NOD1, COL6A3, CAMTA2, VPS45, IGSF10, KATNB1, MAP3K9, EVI2B, CADPS2, TSFM, MAP4K4, PDE3B, DNAJC4, ILF2, TUBA1A, NFIC, HIPK2, SRGN, HIP1R, PTGER3, DDX24, RPL13, PLCB2, RCSD1, RNF150, ZFP36L2, SERPINB9, TUBB4A, CLCF1, TMEM205, C1orf56, USP15, PTK2B, LTB4R, PCDHB14, CAB39, PBX1, ODC1, MYC, AFF4, ATP5IF1, KLF6, THYN1, H2AC6, ETS1, FURIN, CD247, STK11IP, ADAR, HECTD3, ECE1, KPNB1, ZNF267, RPS14, EIF4B, MVB12B, CSGALNACT1, TP53, MAMLD1, CADPS, ZNF350, SSPN, CLEC2B, RPL7, TYRO3, ITGB8, MTHFR, IRAG2, EIF4EBP2, PFKP, COL8A1, SELL, H1-2, NTRK3, LSAMP, HERC3, MON1B, HSPA9, AHNAK2, FARP1, DUSP2, SGSH, FGF13, TPST2, FAT4, IGF1R, DXO, MFGE8, ANKRD36, RAB6A, POLR2M, RAB31, PDPK1, SULT1C2, SLC3A2, NR4A1, SUOX, CTDSP1, EZH1, RNF44, ROBO1, PTPN1, RASSF1, CDH6, NUMA1, PPP3CA, USP42, BBX, CBFA2T3, CADM2, TSC22D2, TAP1, RGS16, FAM53B, NUAK2, NDUFA2, TNFSF10, TSC2, NCAPD2, LGMN, RAC2, PABPC1, SQOR, GNA13, EEF2K, PIN4, ARNT2, HSPE1, AMD1, HCFC1, POLR2L, PIP5K1C, BTG1, CNDP2, CAST, FOS, RHBDD2, IL17RA, RPL23, TAPBPL, PAPSS1, CDON, ABCD1, VAMP1, CYTIP, SSB, PHACTR4, LAIR1, LARS1, GADD45B, TMEM45A, CD58, ACP5, LBH, AHNAK, SRGAP1, PTP4A1, TFPI, SH3BGRL3, NUDT1, GABRG3, KARS1, ARHGEF2, THEMIS2, UBA7, COMMD3, PRCP, PDE4B, RTCB, RPL5, RPS7, ERP44, POU2F1, CHID1, OAZ2, WAS, CA12, ZNG1E, MINK1, SLC25A6, NLGN1, TRIAP1, ARHGAP27, LAT2, ANGEL1, XYLT2, APOBEC3F, POR, TLE5, PARP10, EBP, CEP68, RNF41, GLA, MFN1, TEX15, AMFR, PLEKHM1, PHACTR1, CLEC1B, PTPRN, TMEM144, SASH3, C1QTNF6, WDR74, COBL, MCL1, MRPL40, CSDE1, RB1, STYXL1, AMER1, LSR, SYK, PTDSS1, DBI, SORBS3, TMEM109, CDC42EP2, TMEM268, ARID5B, RHBDF2, AK2, BCL2A1, S100A8, B2M, B3GALT5, CD52, TFEB, PCDH7, FLG, CHD2, ADAMTSL1, SCD, TOP2B, NAV3, ENG, CUL1, PPARD, ZHX3, IL10RA, RAI1, PPT1, NEU1, CXADR, HAUS5, CCR7, GOLGA8N, LDHB, ACAT2, ATP6V0A1, TRIM22, SMTN, CACNB1, ARHGAP29, ST8SIA5, OSBPL7, CD83, RPS27L, NAA40, HSPA5, STC2, ARHGDIA, VCP, UROD, TNFAIP3, PLD2, DUOX2, PML, EEF1B2, NAP1L1, RBBP7, SOCS5, CASP2, WIPF1, ICAM2, ITPR1, L3MBTL1, MAP1LC3B, PCDHA4, RERE, ANXA4, S100A9, CD3E, SDHA, ABCA7, LIPA, PPP2R5D, NOVA1, AGAP1, ATP5MF, HLA-E, RDH11, HHEX, ALOX5AP, FLRT2, PNPLA6, IRF8, FKBP5, STIM1, MLLT11, JUP, PRDM2, OAS1, CD72, MAP2K5, GPR65, ANAPC5, BCL2L13, GLRX, SNRPN, AP1G2, TRIP4, NLRC5, CBX5, FAM107B, DUSP6, CIITA, TNIP1, MAU2, HAX1, STAT3, FREM2, SLIT2, RBMS2, PPIA, MRPL32, LAPTM5, RPL21, CBX1, COLEC12, PTPN2, TBR1, PHF20, GAK, HBS1L, CYB5R3, CD81, RPL19, EAF2, PEDS1, HLA-F, DDX39B, SLC19A3, SNRPD3, SAT1, RARA, ARHGAP45, SLC7A1, FRRS1L, RELB, GPR183, RHOH, AP1B1, HLTF, AGBL5, BAIAP2, OAT, PREX2, CREB1, DESI1, RPRD2, CYLD, MTHFD1, ATG3, TBC1D13, PCSK5, CHST9, ELF1, LY86, TRAF1, MAPRE2, XPC, SAMM50, ORAI2, CALM2, TRIM34, FOSB, STAT6, COPZ1, NEK6, TPP1, KIAA1217, SNAPC4, ELF4, EXOG, TNS3, RAVER1, RMND5A, NAA80, H1-3, ITPRIP, NPIPB5, PRTG, VAV1, ATP2B4, IVNS1ABP, RPL13A, CDC42SE2, IL16, SERPINB1, IFRD1, FDPS, IFI35, FOXO1, KDM6B, KCTD20, PNP, MYH9, MARCKSL1, NUDT16L1, H4C3, TMEM108, KCNAB2, ERVK3-1, ZBTB33, AIM2, RAB3B, RABGAP1L, TRIM14, SPTAN1, TMEM106A, HNRNPH1, APOBEC3G, LMAN2L, CHMP5, RSU1, PARM1, SCP2, PELP1, MAVS, IER5, COCH, SIK2, PMAIP1, ZNF385D, ADI1, PIGQ, CRY1, MAPK8IP3, IRF2, PDK2, TANK, BAZ2A, NCOA3, BCL6, XAF1, OSTM1, PDE12, THBS1, XRN1, ICAM1, PSMA4, CLEC2D, RORA, SPEG, ARL4A, KAT7, SFXN3, HMGB1, NPC2, ARAP1, FXYD5, SESN1, CCDC28A, ZNF296, PRUNE1, NIPSNAP1, RGS1, MAGT1, TNFRSF11A, NUCB1, HLA-DRB1, LY6E, BAZ1A, RGR, PRLR, PPP1CB, SARS1, LILRB1, SAMD9, SH3BP2, MED10, DDIT3, TTLL3, GAB1, TXNIP, IFFO1, FOXRED2, DAAM2, DPH3, KMT2D, VEZF1, CTSC, PRR7, VAMP8, RPL35A, TNS1, HLA-DRB5, ATF6B, RNF144A, EHMT2, ASCC3, ZNF335, ZNF574, NAIP, VASH2, ANKRD12, SHFL, SAMD9L, ARHGAP33, MYCL, RREB1, ITSN1, KCNJ10, SLFN5, NEBL, ARL4C, N4BP3, SLC25A22, CD180, PYCARD, HVCN1, SOX4, PRRC2A, LIMK1, SLC35E2B, HMGB2, TPCN1, TUBB4B, CTDSP2, DTNA, AP5Z1, CLMN, SLC43A1, DIXDC1, SIPA1L3, PSMB10, PLEC, ARHGEF28, ISY1-RAB43, PPP1R15A, JPT1, SIGLEC10, CCDC32, S100A4, MYLK, IKBKE, KYNU, VAMP2, ATP6AP2, SH3TC1, MKRN2, MIA3, IRF5, MRNIP, IQCB1, GTF2B, TP53INP1, PIAS3, MARF1, KPNA2, PNRC1, HIBCH, CD22, FOXJ2, PSMA2, STX17, YPEL5, LATS1, IL23A, EMP2, KLF4, GRM1, GTPBP1, SLC25A20, SRGAP3, TXN, HERPUD1, PSMB8, EML3, CD28, PDCL, FCGR2B, POP5, SDF4, REEP5, MX1, DNAJB9, RNF113A, SAMSN1, PRKCE, HSPA4, LGALS9, SCARB1, CTSS, PRPF3, TRIM62, KCTD7, CD44, B9D2, COPA, FIGN, BEX4, ISG20, RNFT1, EXOSC7, PSMA3, MED12, ABCC3, PTPRT, ITGA4, ISG15, CUL9, CD99, BRD3OS, IRS1, GBP1, RPL14, CD6, NMI, ATP5F1B, SLC7A6, SLCO1A2, BST2, MAPT, FOXO4, PIK3C2B, ACSL6, SETX, SH3BGRL, CIB1, VPS41, CORO1A, PLK2, CRYL1, HELZ2, MICAL2, KIAA1549L, TAL1, DYNLT1, SRGAP2, RAB5B, CXCR4, SMG7, ARK2C, LGALS1, MYBL2, NOTCH1, RHOF, TGOLN2, TUBA1C, NHS, ERCC2, REL, PLD1, CTNNBL1, SNRNP25, CR2, MAML1, USP21, ERF, CARD16, MOV10, TECR, RGS2, CD27, PDHB, ING4, RNF40, SRCAP, CD14, PHF11, MACF1, CHP1, KIAA0040, CDKN2D, PRR3, XRCC4, TICAM1, PARP15, NDUFB6, CXCL16, PSMB9, CD86, ZNF444, IFITM2, ANXA6, ATF4, JMJD7-PLA2G4B, ERAP1, PFDN5, CD69, IRF4, ALG12, PREX1, DHRS4, RBM3, PLAC8, CCT3, GSN, H2AZ1, POLRMT, ZNF318, HLA-DOB, FLNB, LDB1, NHERF1, CELSR1, ADAM22, RPL11, TRIL, IER2, COX5B, RPL4, ANKRD36B, RBM8A, CAMK1D, H3-3A, IL6, ATG16L2, DGKD, GPR18, UBE2L6, CACNA1E, KLHL21, NTHL1, PRMT2IP, GMIP, PSME2, RBM12, SREBF2, NXF1, FCRLA, TAGLN2, MED16, BRAT1, SP100, TBX6, USP10, PKD1, PRKCA, PLEK, IFITM1, DPYSL5, SPEN, KCNQ3, ARHGAP9, GPI, RIN3, PARVA, CLK1, DENND3, ARID5A, NFAT5, TCF3, CBL, RAB8A, SF3A3, SETD2, SUB1, SF3A2, ZFP36, NUP210, TTYH3, CBX7, GLI3, MITD1, VSIR, ST6GAL1, EPAS1, ADK, PCDHA10, MAGED1, TMEM256, TAOK2, LDLRAP1, TNFRSF1B, ENO1, RBM19, PITPNM1, LSM3
Column: 41467_2020_16217_MOESM7_ESM.xlsx-ISG_BC-Interferon_stimulated_genes_in_B_cells_between_ZIKV-infected_and_ZIKV-uninfected_patients_FDR_0_05_and_log2FC_0_58
Caption: in each of the analyzed cell types. We observed that 165, 30, 129, and **4**  Supplementary Data 4

Genes (861): ERAP2, MACF1, PPP1R15A, ABCA7, AIM2, YPEL5, TRAF1, CLK1, SORBS3, DXO, RPS7, DDX39B, NLRC5, PSMA4, MAVS, PEDS1, LSR, SPTAN1, GSN, FLG, H1-2, H1-3, SERTAD2, SREBF2, MAP1LC3B, PDE4B, COPZ1, TRIM34, PTGER3, BAIAP2, AFF4, ZNF444, RHBDF2, TFPI, LGALS1, HERPUD1, RBM8A, CD180, PSMA3, APOBEC3F, ZFP36L2, RHBDD2, SF3A2, FGF13, MRNIP, VAMP1, PIP5K1C, RCSD1, RPS14, TPCN1, CHD2, IRF8, SLC7A1, PCDHA4, DPH3, OSBPL2, MYH9, CDKN2D, NHS, RPRD2, CYTIP, RNF40, SAMD9L, SERPINB1, NEBL, PTPRT, NFIC, GADD45B, COL8A1, SLC35E2B, HLTF, SLC3A2, SLC16A10, DNAJC4, TNS1, B9D2, YLPM1, CADPS, RHOH, MAMLD1, BST2, ATP5MF, ATG16L2, HIKESHI, AHNAK, NFYA, IGLL5, RGR, ERF, PTDSS1, CD28, SLCO1A2, ZHX2, KIAA0040, DGKD, FAT4, MYLK, SNRPN, ANKRD36, CAB39, XYLT2, TMEM108, S100A8, POLR2M, FREM2, GPR65, EIF4EBP2, S100A9, CHMP5, LDB1, PPP1CB, FXYD5, B2M, CD86, ERVK3-1, GOLGA8N, BBX, TNFAIP3, IRF5, LILRB1, IRF2, CUL1, PTOV1, LGMN, TFEB, VPS41, CACNA1E, SAT1, TUBA1A, WIPF1, XRCC4, IQCB1, RAC2, IFITM1, POU2F1, HMGB1, ADK, BLNK, SYNPO2, TAGLN2, RARA, PRMT2IP, TSFM, ICAM1, MS4A1, CAST, NOTCH1, ERP44, GMIP, ZNF318, SAMSN1, CCDC32, THYN1, PHACTR1, PHF20, GGT5, NDOR1, MAML1, COBL, MICAL2, CXCR4, TMEM106A, SMAD6, NAIP, TMEM205, OAT, DESI1, HSP90AA1, BCL2L13, NUDT16L1, KLHL21, TGOLN2, VAMP2, MYCL, GTPBP1, RGS1, RPL7, ZNF267, NDUFB6, PRCP, SCARB1, ABCC3, PCSK5, HIBCH, PRRC2A, ADGB, EIF4B, CADM2, SELL, STK11IP, CBX5, FOSB, ANP32A, LDHB, IL23A, SETD2, RBM3, THEMIS2, PCDH7, KCTD20, SLC25A6, TSC22D2, PRKCA, HERC3, PPIA, CLEC2B, SDF4, CXCL16, EEF1B2, DDX24, IL10RA, BNC2, CAMK1D, MUC4, HBS1L, DNAJA1, CIITA, CD3E, VASH2, PPP3CA, ZNF335, ELF4, EZH1, PSMB9, SRGAP1, CANX, RSU1, LY86, CD99, NAP1L1, FOXO4, ATP6V0A1, ANKRD36B, NUP214, CBX1, ICAM2, ILF2, LAT2, TYRO3, VEZF1, TTYH3, TXN, LDLRAP1, ZBTB33, GLRX, TICAM1, CA12, SASH3, CLMN, VCP, LGALS9, HAUS5, AMD1, HAX1, SPEG, IER5, CXADR, NUP210, CD14, PRR3, SNRNP25, CNDP2, STIM1, RBM12, CTSC, RELB, CD58, HLA-DMB, CHID1, TRIL, VPS45, SH3BGRL, SYK, KCNQ3, FOXRED2, MON1B, TP53INP1, CD27, ETS1, MTHFR, MFGE8, CIB1, RAB31, RAB8A, TOB1, PRF1, FRRS1L, NCAPD2, ACP5, MAPK8IP3, MTHFD1, HSPA5, HSPA4, COX5B, PRTG, HIPK2, NOD1, ATP2B4, NPIPB3, MIDEAS, POR, DYNLT1, RPL11, RPL23, C1orf56, CR2, GPR18, STC2, CHP1, KATNB1, CCR7, HELZ2, SH3BP2, FURIN, ADAM22, MAP4K4, NDUFA2, NR4A1, PSMA2, NLGN1, RNF44, DOK3, CAMTA2, H4C3, CUX1, PALM2AKAP2, PARP15, SRGAP3, CDC42EP2, THBS1, ENTPD1, EEF2K, SLC25A22, CUL9, NUDT1, SH3TC1, GUCY1A2, TMEM144, MARF1, TUBB4A, BCL2A1, SESN1, MAPRE2, SMTN, CHST9, ARHGAP27, FOS, PRPF3, INTS7, SUOX, PLEKHM1, VGLL3, ARHGDIA, ARNT2, CACNB1, RORA, DHRS4, NUCB1, RPL14, HSPA9, IRS1, IGF1R, SIK2, IKBKE, ITGB8, BCL6, GBP1, ZNF574, IRF4, SRI, FCGR2B, HECTD3, SSPN, MAP3K9, EPAS1, RPL19, FOXO1, ARID5B, RERE, ERAP1, NUAK2, N4BP3, FIGN, SPINT2, HLA-DRB1, EXOSC7, MARCKSL1, NCOA3, PIAS4, MAPT, RB1, IER2, ANXA4, ATG2A, ATF4, SFXN3, SP100, CLEC1B, ABCD1, SCO2, CD69, GLA, OSTM1, PPARD, SPEN, HVCN1, SLC44A2, KDM6B, PSMB10, GTF2B, MINK1, KIAA1549L, DBI, KCTD7, DUSP6, PIK3C2B, RDH11, RNF113A, ZNG1E, ARHGEF28, UBE2L6, PIN4, PELP1, EHMT2, DNAJB9, ARHGAP45, TAL1, PAPSS1, POP5, SULT1A4, ACSL6, RNF150, TRIM62, NMI, UBA7, RPL35A, NUMA1, CARD16, KCNAB2, PTPN2, EAF2, SLC25A20, ATP5IF1, TAPBP, SOX4, PHACTR4, ISG20, MRPL32, MKRN2, SUB1, PLAGL1, STAT3, RHOF, CELSR1, ELF1, STX17, IL6, CKLF, IFRD1, RIN3, RBMS2, SNRPD3, TRIM14, PTPN1, ECE1, CYLD, LAPTM5, ALDH9A1, MAP2K5, TSC2, PML, ASCC3, CSGALNACT1, CD52, RGS2, LARS1, PABPC1, MYBL2, CRY1, RPS27L, PARP10, RPS11, ARHGEF2, DIXDC1, TMEM63A, ARID5A, ARL4C, PTK2B, WDR74, LSAMP, TBC1D13, HLA-E, NPIPB5, TPST2, XRN1, AFF1, SF3A3, CLEC2D, PDPK1, LAIR1, CD247, CTNNBL1, PLD2, OAZ2, KLF6, ROBO1, HNRNPH1, ARHGAP29, BRD3OS, PCDHB14, CDON, CD81, MYC, PIGQ, TUBA1C, PREX2, STAT6, ORAI2, MAGED1, PDE3B, SIPA1L3, PIAS3, SOCS5, JUNB, RNF41, SIGLEC10, TAOK2, PRUNE1, SERPINB9, SLIT2, H2AZ1, JUP, ZNF385D, AGAP1, PFKP, RAI1, COMMD3, IFI35, ITPRIP, HSPE1, HEXA, ANKRD12, ALG12, MAU2, OSBPL7, IFI30, KLF4, GNA13, ODC1, TRIAP1, ENO1, COPA, VAMP8, FCRLA, SLC19A3, POLR2L, RABGAP1L, BCL2L1, BAZ1A, IFFO1, NIPSNAP1, CYB5R3, CADPS2, TMEM268, CDH6, PTPRN, RMND5A, ZNF296, RPL4, CSDE1, RTCB, CDC42SE2, AMER1, NXF1, LIMK1, PPP2R5D, RBM19, OAS1, PRDM2, TNFRSF11A, SLC2A6, PLCB2, AMFR, RPL5, AHNAK2, MVB12B, ZNF350, ZHX3, SRGAP2, TNFRSF1B, CREB1, ZNF211, ING4, HMGN3, H3-3A, SGSH, SMG7, UCP2, EXOG, RREB1, PHF11, CBX7, EVI2B, PNP, WAS, PDK2, COCH, PITPNM1, SRGN, ST8SIA5, TMEM109, ATF6B, PMAIP1, NEK6, PLEC, LIPA, SSB, ST6GAL1, USP10, MIA3, BAZ2A, IL18BP, CEP68, TTLL3, HDAC5, APOBEC3G, FLNB, PSMB8, ISY1-RAB43, VSIR, PNPLA6, PTP4A1, TRAF3IP3, AP1B1, TXNIP, TBR1, XAF1, RBBP7, TRIM8, XPC, NOVA1, HHEX, BLTP2, KCNJ10, TOP2B, GPI, IGSF10, PBX1, MED16, PRKCE, KARS1, IL17RA, TNIP1, PDHB, DTNA, S100A4, CALM2, ANGEL1, KPNB1, KIAA1217, HCFC1, PRR7, ARHGAP33, ITSN1, ISG15, RAB6A, TEX15, SCP2, DDIT3, NAV3, CTSS, CCDC28A, LSM3, COL6A3, PPT1, REEP5, ACAN, KMT2D, TMEM256, TECR, CD72, ACAT2, RAB5B, KPNA2, FOXJ2, AGBL5, ARL4A, TAP1, FARP1, SETX, PFDN5, TANK, RASSF1, ATP6AP2, RPL21, CASP2, RHPN2, TP53, USP15, EML3, POLRMT, CCT3, CLCF1, TAPBPL, GAB1, RPL13A, EMC4, TPP1, ARAP1, HLA-DOB, IL27RA, ADAR, IRAG2, CD84, TBX6, FAM53B, L3MBTL1, CBFA2T3, PARVA, RNF144A, PLEK, CTDSP1, RAB3B, PLD1, CD44, MED12, FOXP2, GMFG, LMAN2L, SCD, IVNS1ABP, DENND3, ANXA2R, DAAM2, TRIM22, PCDHA10, NFATC1, SH3BGRL3, LY6E, PRRC2B, PRLR, TRAFD1, GAK, PLK2, EMP2, SAMM50, PLAC8, MAGT1, MLLT11, RAVER1, JMJD7-PLA2G4B, CD22, VAV1, HMGB2, CTDSP2, STYXL1, SLFN5, KAT7, CORO1A, MFN1, TRIP4, PKD1, PNRC1, ANXA6, CRYL1, GABRG3, H2AC6, UROD, PDE12, AP1G2, FLRT2, MRPL40, PYCARD, ITPR1, CBL, WWC3, NTHL1, SDHA, RPL13, ARHGAP9, HLA-F, TCF3, SRCAP, BTG1, ARK2C, USP21, COLEC12, NPC2, SAMD9, PREX1, RNFT1, B3GALT5, FDPS, REL, PSME2, SNAPC4, ADAMTSL1, USP42, ENG, KYNU, SHFL, SULT1C2, MCL1, SLC7A6, SQOR, TNFSF10, DUOX2, AP5Z1, PIK3CD, NAA40, BRAT1, TUBB4B, BEX4, RECQL, FKBP5, JPT1, SLC43A1, HLA-DRB5, ATG3, IL16, MED10, MOV10, ITGA4, ERCC2, AK2, MEF2D, NDUFB8, NTRK3, RGS16, EBP, GLI3, NHERF1, TNS3, DAPP1, LATS1, MX1, LTB4R, ADI1, GPR183, DUSP2, CD83, ZFP36, TMEM45A, CD6, PARM1, NFAT5, ANAPC5, HIP1R, TMEM60, DPYSL5, NEU1, PDCL, FAM107B, LBH, IFITM2, GRM1, ALOX5AP, MITD1, TLE5, C1QTNF6, ATP5F1B
Column: 41467_2020_16217_MOESM7_ESM.xlsx-ISG_BC-Unnamed_1
Caption: in each of the analyzed cell types. We observed that 165, 30, 129, and **4**  Supplementary Data 4

Genes (819): ABHD16A, DENND1B, PSMA4, KAT7, EML3, SEZ6L, NAPA, G6PC3, TOP1MT, CEBPD, HMGB1, PPM1H, IL16, PATL1, DDIT4, KLF7, RB1, CUX1, PRF1, LATS1, PNP, GSTK1, BBX, PYGL, KDM7A, TNFRSF1B, SLC1A4, CSF2RA, KMT2D, YPEL2, ACVR1B, LY86, KATNB1, HIBCH, DNMBP, ID1, CTDSP1, OGFR, SLC25A43, DUSP6, NECTIN1, PON2, MX1, NOTCH1, DBI, CDKN1A, CCR2, LAT2, PIAS3, BPGM, PML, DHRS4, SUGP1, RBPJ, BAZ1B, MACROH2A1, TIPARP, RALA, S100A12, CD14, RNF24, CKB, UBE4B, SLC35E2B, AP1G2, SLC25A37, TBXAS1, TUBB, WAS, RPL11, CTSB, CTNNBL1, SH3PXD2A, AGO1, RPS11, ATP1A1, BCS1L, AXL, DDB1, SULF2, ANKRD36B, IL13RA1, CMTR1, MYLK, PIK3CA, CD33, MAST3, TESC, OSBPL7, PLCB2, DNASE1L1, USP13, HMOX1, PSME2, NOPCHAP1, BST2, GPI, ITGA5, SLFN5, CDA, MAP2K5, ST3GAL6, SAMD9L, LAIR1, STK36, GORASP1, MTSS1, CAMSAP1, CNPPD1, C1orf216, IL15RA, GMCL1, USP21, LY6E, SLC25A6, STAT3, BAZ2A, HLA-DRB1, IRF1, GOLM1, HLA-E, SLC2A3, KRT10, CISD1, DLAT, OAS3, BLTP3A, DUSP1, MBD5, ARAP3, ATF4, ARHGAP27, IFIT1, LEPROT, MACIR, EIF4B, GLS, HSPA9, PPP1R15A, VAV3, JUNB, CD72, FMC1-LUC7L2, TXN, MS4A6A, SIPA1L3, HMGB2, LGALS3BP, EIF1, ITM2C, RBM8A, SPINT2, S100A4, CYP51A1, WARS1, CD99, LDHB, FGD2, ODC1, ABCC3, P2RY6, MNDA, ITPRIP, UBA6, ZNF296, RHOF, PTPN1, HIKESHI, SRGAP1, NTHL1, AGTRAP, SDSL, HERC3, HEXA, FDPS, TNFRSF8, CLK1, ALOX5AP, TRIM21, BCAT1, SRGAP2, UGCG, PTPN2, CDC50A, MYO1G, FUT4, GAK, LILRB3, TNF, PRCP, IGSF6, DAG1, TRAPPC9, TMTC1, RAB4B, RASGEF1B, G6PD, LONP2, C5AR1, IRF2, TMEM205, UCP2, SNRPD3, USP36, ARHGAP26, XYLT2, CD52, TRPC4AP, TTLL3, TAP2, FAM53B, RPL23, VAMP2, SERPINA1, FCGRT, NME4, RHBDF2, ANGEL1, MLEC, AREG, PKD1, SPARC, P2RX1, LRMDA, TREX1, PRKAG2, ZMIZ1, ALDOA, NFATC3, ZXDB, TCF7L2, SNRNP25, HSPE1, CLIC2, EMP3, PEDS1, SLC35D1, PIK3CD, SERTAD2, HLA-B, TNFAIP2, PPA1, RGCC, SLC24A4, XRN1, OGG1, GRK6, SLC44A2, SP110, SLC6A6, CORO1B, SLAMF7, PDLIM5, ACADVL, GMIP, CRKL, PLK3, PTPRC, IL1B, PIK3IP1, UBASH3B, EPOR, UBE2L6, MON1B, HLA-DRA, AKR7A2, CD36, DNPEP, TCEAL8, GOLGA8A, LPCAT3, FLI1, FBXL15, XRCC1, PELI1, EAF2, NLRP12, IDS, CREB1, SLC46A3, NINJ1, GALNT4, TIMM10, HSPA5, RHOC, TTYH2, SCP2, BSG, POLRMT, PPME1, SIGLEC7, PEX2, DAPK1, PLD2, TRAF5, MYO10, CPM, CHTF18, SLC11A1, NLRC5, CDC42EP2, JUN, RNF122, SIAE, SQOR, KLF11, ARHGEF2, CYP1B1, HCFC1, MARCKSL1, COMMD3, LPGAT1, DAPP1, CSNK1G1, SLC16A3, SEL1L3, SDHA, TPD52, GALNT11, STAT6, RARA, TOB1, ALDH1B1, RNASET2, HLA-G, HES4, PECAM1, CPVL, AP1B1, ITGB7, IRF2BP2, FOS, NADK, CCT3, S100A9, SPATA6, SASH3, CD69, LMNA, USP15, ATXN7L1, ARHGDIB, GNG2, H1-3, PNPT1, BRAT1, EML2, GIMAP6, EVI2B, PSMB9, FOSL2, ZFP36, PLEKHM1, DOK3, KCNN4, AIM2, ADAM28, PDK2, RAB6A, DXO, SLC29A1, S100A8, NOD1, THOC3, PFKFB4, GPR65, HAL, CTSS, PPP2R5D, REL, SELL, TMCC1, H2AZ1, CYBB, CORO1A, PTGES, PPBP, PREP, FHL3, C2, PDLIM7, ELF4, HENMT1, PSMA3, HBS1L, PRAM1, CSF1R, LILRA2, MCUB, TMEM131L, FGFRL1, CST7, MCOLN1, ALG12, ARL4A, SPTBN1, NEK6, HEXB, THEMIS2, PLEC, TBC1D2, RAPH1, TGOLN2, MS4A1, CLTB, FYB1, DSE, BRD3OS, RPL7, TACC3, BCL2A1, SSH2, CBFA2T3, RUNX3, TUBGCP2, CYB5R3, ELMO2, MYD88, NFAT5, CNPY3, ARHGEF3, HLTF, TNFRSF1A, ANXA1, TMEM268, SH3TC1, CD180, QSOX1, IDH2, GSN, SMOX, TENT2, GNS, FURIN, NHERF1, PPP1R18, ANXA6, ITGA4, MIDEAS, DYRK3, RGS1, FLT3, TUBB4B, ST6GAL1, PRDM2, SLC37A4, FCGR2A, CNP, KIAA0513, CHST15, PLSCR3, PIK3CG, RDH11, MTMR3, SGK1, OTULINL, HSPA4, PGM1, APEX1, SLC2A11, GEMIN4, ADI1, JADE2, GOLGA8N, B2M, CD163, STX11, MOV10, POP5, P2RX5, TTYH3, NUAK2, HHEX, TICAM1, ARAP1, VEZF1, HMGN3, DNASE2, DNASE1L3, AMPD2, SRCAP, SLC29A3, MYH9, FABP5, PRKD2, ITPR2, VAMP8, CALM2, SLC18B1, KAT8, TBCD, KLRK1, SLC20A1, SNX1, NPHP4, MYLIP, PMAIP1, TFEC, YIF1B, FRY, RAVER1, IRAK3, EIF4EBP2, HSPB1, PTGS1, SLC48A1, GNL3L, TRIB3, ANPEP, USP42, SECTM1, FXYD5, SCN9A, MTDH, ATF6B, NT5C2, NBN, LILRB5, PTPN6, TMBIM6, DENND3, ANP32A, FAM110A, HPS4, KHDRBS1, CCSER1, DDX39B, PRMT2IP, ZNF710, SH3BP2, SVIL, SLC37A2, TFEB, DHTKD1, PTK2B, NAMPT, SLC44A1, RIPOR2, CASP2, RMC1, TSC2, DNAAF2, IL12RB1, PFKP, CSTF2T, JMJD7-PLA2G4B, PVR, GAB1, ZNF202, MVP, TESK2, SIDT2, PTBP3, BTN2A2, PLAGL1, MAU2, TMEM14A, BTN3A3, ACLY, GTF3C2, EBNA1BP2, DPEP2, STING1, HEG1, ANKHD1-EIF4EBP3, SELPLG, CDC42EP3, ACSS2, TPST2, RALB, GZMA, GAS6, PAPSS2, SGSH, ZFHX3, ALOX5, GPBP1, CASP5, RAB5B, PIM1, NR4A1, ABCC5, CD4, EXOSC7, IL10RA, QPCT, LST1, BLMH, ITGAX, CD46, TMCC3, MLC1, RAB34, PLBD1, ABCD1, SASH1, RIOK3, RPL3, LILRA5, SH3BGRL3, TRIM62, CXCL16, DTX3L, CNDP2, CX3CR1, ARL4C, ARMC7, SH3BP5, LARP4B, BLVRB, PILRA, NAP1L1, MAFB, SMAD1, GIMAP8, VCP, PABPC1, C3, CBL, ZNFX1, PRRC2A, STIM1, SIGLEC10, BAG1, LGMN, PNPLA6, LYN, ILF2, TSEN2, SGK3, LRRC25, FGD6, RGS2, HLA-F, CUL1, COLGALT1, GPR183, RCSD1, AFF1, WSB1, NOL10, PDK4, PLXNB2, OGFRL1, VSIR, SLC19A1, HMBS, UBE2F, SUB1, ACTA2, ATP6AP2, CPEB4, GTPBP1, LGALS9, SPN, DGKG, MKNK1, PRKCH, PPM1L, PSMB8, CDK17, KLF2, HYCC2, GTPBP2, SLC25A40, RNF149, SCARB2, FBLN1, SH2B3, PREX1, TSEN34, BAIAP2, CYTH4, NID1, TAP1, DUSP7, RGS3, SEPHS2, NDUFB8, BAZ2B, CAMTA2, IFT20, RNF40, HIPK2, CD247, FLNA, ENG, JMJD8, RBM47, GARS1, ADA, MCOLN2, ARHGDIA, CD164, PLCXD1, GLUL, ERVK3-1, CTSA, RIN3, RNF41, CKAP4, PPM1F, NUDT1, GOLGA4, CHSY1, CD44, PPP3CC, TSC22D2, MED16, BRD4, OAS2, NEDD9, APOBEC3C, EIF2AK2, TPP1, PRC1, TAPBP, VPS45, ABHD2, SFT2D2, RAC2, FES, CALCOCO2, ALDH2, NIN, IQGAP2, SMG1, TRIAP1, XYLT1, LTA4H, GPD1L, LILRB1, RAB8A, PLXNA2, INSIG1, SHFL, HNRNPU, RHBDD2, KLF4, TLE3, ITGB2, CCDC32, LDB1, TOP2B, PDPK1, SKAP2, SLC2A6, OSM, HLA-DMB, ACO1, CHST7, TIAM2, SF3A3, CDC42EP4, CDKN1C, ARRB1, COPZ1, ERAP1, CLCF1, DHX57, DICER1, CYP2S1, COPA, MSR1, HK3, NDUFB6, PHACTR1, MAPRE2, FLVCR2, ETS2, CTSZ, NXF1, TMEM39B, UROD, APOBEC3D, CTSL, SORD, HERC6, TMBIM1, TRIM14, KARS1, IDO1, HNRNPK, NPIPB5, MED12, MYO1F, OPN3, HLA-C, SAMM50, LRP1, PIAS4, DNAJB9, IFI27, PITPNM1, GNA13, TRIM8, RXRA, LILRA6, FLOT1, HERC2, IRF5, CRYZ, CES1, NUCB1, PLK2, CFD, CALHM2, KLHDC4, SFXN3, FOXJ2, TARDBP, TXNIP, LAPTM5, FRAT2, RTN3, PIP5K1C, LFNG, CYBRD1, KCNAB2
Column: 41467_2020_16217_MOESM7_ESM.xlsx-ISG_mDC-Interferon_stimulated_genes_in_mDCs_between_ZIKV-infected_and_ZIKV-uninfected_patients_FDR_0_05_and_log2FC_0_58
Caption: in each of the analyzed cell types. We observed that 165, 30, 129, and **4**  Supplementary Data 4

Paper: PMC7229207 (part 7 of 8)
